Paper: PMC4177693
Gene lists read by software from the paper's tables and supplementary files (Rummagene). Names were converted to human gene symbols, whatever the organism studied; row order is not kept.

Column: 12862_2014_196_MOESM4_ESM.xlsx-Table_S1-EVOLUTION_AND_GENOMIC_ORGANIZATION_OF_MUSCLE_MICRORNAS_IN_FISH_GENOMES
Genes (181): AAK1, AHCYL1, ANKRD13C, ANKRD40, APC, ARGLU1, ARHGAP23, ARID2, ARID5B, ASB7, ATRN, BCL11B, BHLHE41, BNC2, BPHL, BTG1, CBX1, CDC27, CDCA4, CDH2, CDK14, CDKN1A, CELSR1, CEMIP2, CHD9, CISD2, CLYBL, CMIP, COL4A3, COLQ, CREBZF, CSNK1G1, CSNK2A2, DCAF12, DDX3X, DDX5, DLD, DSG2, DYNLT1, DYRK2, E2F1, EBF1, EDAR, EDNRB, EEA1, EFNB1, EIF4E3, EIF4G2, EIF5, EML4, ENAH, EPHA3, EPHA5, EPM2AIP1, ETS1, EYA4, FAM110B, FAM168B, FAXC, FEM1C, FNDC3A, FNIP1, FNIP2, FOXP2, FZD4, FZD8, GABRA1, GATA4, GLYR1, GPBP1, GXYLT1, H3-3B, HAPSTR1, HDAC4, HIC2, HNRNPC, HOOK3, HP1BP3, IKZF2, ILF3, IRS2, KCNN3, KCNQ5, KDM7A, KIF5B, KLHL42, KPNA3, LCOR, LRCH2, LRP6, LRRC8A, LRRTM1, MAP3K2, MED13, MEIS1, MICOS10, MICU3, MTF2, MTMR3, MTX3, MYCBP, MYEF2, MYH10, NAP1L1, NAV2, NLK, NOCT, NOVA1, NR2C2, NRIP1, PABPN1L, PACS2, PCDH7, PDCD4, PDE10A, PHF21B, PHLDA2, PIM1, PIP5K1C, POGZ, PPM1D, PPP2R2C, PPP3CB, PRKAR1A, PTAR1, PTBP2, PTPDC1, PTPRG, PURB, QKI, RAB22A, RAB5C, RAB8B, RANBP9, RBMS3, REEP1, RFX7, RHOBTB3, RIMS1, RNF145, SATB1, SCN2B, SCN4A, SCRN1, SECISBP2L, SH2D5, SH3BGRL3, SHISA6, SIX1, SLAIN2, SLC24A2, SLC30A4, SLC41A1, SNRK, SNX13, SOS2, SOX5, SOX6, SP3, SRCIN1, SYAP1, TACC1, TBC1D22B, TCF12, TESK2, TMBIM6, TRIM13, TRIM67, TSHZ2, TSPAN12, TSPAN3, UBN2, USP24, USP47, UTP18, VAV3, VCPIP1, ZEB2, ZNF24, ZNF516, ZSWIM6

Column: 12862_2014_196_MOESM4_ESM.xlsx-Table_S1-Unnamed_2
Genes (335): AAK1, ABAT, ACBD5, ACVR2B, ADCYAP1, AHCYL1, AKAP5, ANKRD13C, ANKRD40, ANKRD49, AP3S1, APC, ARGLU1, ARHGAP23, ARHGAP32, ARID2, ASB7, ATP10B, ATRN, BCL11B, BHLHE41, BLTP3A, BNC2, BPHL, BTG1, C2CD2, CACNB2, CBX1, CCDC175, CCDC198, CCDC50, CDC27, CDCA4, CDH2, CDK13, CDK14, CDK6, CDKN1A, CELF1, CELF2, CELSR1, CEMIP2, CHD9, CHRNA7, CISD2, CLDN11, CLYBL, CMIP, CNOT6L, CNTNAP2, COL4A3, COLQ, COMMD2, COMT, CPM, CPSF2, CPSF6, CREBZF, CSNK1G1, CSRNP3, CUX1, DCAF12, DCC, DCP2, DCUN1D5, DDX1, DDX3X, DDX5, DENND4C, DEPDC1B, DGCR8, DLD, DNAJB2, DNAL1, DNM1L, DSG2, DYNLT1, DYRK2, E2F1, E2F3, EBF1, EDAR, EDNRB, EEA1, EFHC1, EFNB1, EIF4E3, EIF4G2, EIF5, ELMOD2, EML4, ENAH, EPB41L2, EPHA3, EPHA5, EPM2AIP1, ERCC4, ERO1A, ETS1, EYA4, FAM110B, FAM131B, FAM168A, FAM168B, FAM169A, FAM76A, FAXC, FEM1C, FGF2, FGF9, FKBP5, FNBP4, FNDC3A, FNIP1, FNIP2, FOXO4, FOXP2, FUT9, FZD4, FZD8, GABRA1, GATA4, GLYR1, GMFB, GPBP1, GPC6, GXYLT1, H2AZ1, H3-3B, HAPSTR1, HIC2, HLCS, HNRNPA2B1, HNRNPC, HOOK3, HP1BP3, IFFO2, IKZF2, ILF3, INIP, INO80, IRF2BPL, IRS2, JMY, JPH1, KCNN3, KCNQ5, KDM7A, KIF3C, KIF5B, KLHL42, KPNA3, LARP4B, LCOR, LHFPL2, LIMS1, LIN28B, LMCD1, LMNB2, LMX1A, LRCH2, LRP6, LRP8, LRRC8A, LRRC8C, LRRTM1, MAMDC2, MAP3K2, MAPK6, MARCKS, MAST4, MED13, MED7, MEIS1, MEIS3, MICOS10, MICU3, MSL1, MTDH, MTMR3, MTX3, MYCBP, MYEF2, MYH10, NAP1L1, NAV2, NOCT, NOL4L, NOVA1, NRARP, NRIP1, OSBPL1A, P4HA1, PABPN1L, PACS2, PAIP2B, PARM1, PARP9, PCDH7, PDCD4, PDE10A, PECAM1, PEDS1-UBE2V1, PFN2, PHF21B, PHLDA2, PIM1, PIP5K1C, POGZ, POLB, PPM1D, PPP2R2C, PPP3CA, PPP3CB, PREPL, PRKAA2, PRKAR1A, PSD3, PTAR1, PTBP2, PTBP3, PTCH1, PTGDR, PTP4A1, PTPDC1, PTPN14, PTPRG, PURB, QKI, RAB22A, RAB33B, RAB5C, RAB8B, RANBP9, RBM12, RBMS3, RCN2, REEP1, RFFL, RFX7, RHOBTB3, RIMS1, RNF114, RNF145, RNF220, RNF44, RRAGB, RRP1B, RSBN1, RTKN2, SAMD8, SATB1, SCN2B, SCN4A, SCRN1, SDC2, SEC62, SECISBP2L, SGIP1, SH2D5, SH3BGRL2, SH3KBP1, SH3TC2, SHISA6, SIKE1, SINHCAF, SIX1, SLAIN2, SLC12A2, SLC24A2, SLC25A12, SLC30A4, SLC41A1, SLC66A3, SLC8A3, SMIM15, SNRK, SNX13, SORL1, SOS2, SOX5, SOX6, SPAST, SPRED1, SRCIN1, STAU2, STEAP2, STON1, STRN, SYAP1, SYBU, SYT1, TACC1, TANC1, TBC1D15, TBC1D22B, TCEANC2, TCF12, TESK2, TMBIM6, TOP1, TRDMT1, TRERF1, TRIM13, TRIM59, TRIM67, TSHZ2, TSPAN12, TSPAN3, UBE2N, UBE2V1, UBE2V2, UBN1, UBN2, USP24, USP47, UTP11, UTP18, VAV3, VCPIP1, VGLL2, VPS13A, WDR82, WTAP, XPO4, XRN1, YIPF6, ZDHHC2, ZEB2, ZIC3, ZNF24, ZNF518B, ZNRF2, ZSWIM5, ZSWIM6

Column: 12862_2014_196_MOESM4_ESM.xlsx-Table_S1-Unnamed_4
Genes (786): ABCA1, ABHD2, ABI2, ABL2, ACAP2, ACER2, ACVR2B, ADAM12, ADAMTSL3, ADAR, ADGRA3, ADPGK, AGO1, AIF1L, AKAP11, AKAP12, AMOT, AMOTL2, ANKIB1, ANKRD13A, ANKRD13C, ANKRD23, ANKRD29, ANKRD34B, ANO1, ANP32B, ANP32E, ANXA2, ANXA4, AP1S1, AP3D1, API5, ARCN1, ARF3, ARFIP1, ARG2, ARHGAP21, ARHGAP23, ARHGAP31, ARHGEF18, ARHGEF3, ARID2, ARIH1, ARK2C, ARL10, ARL3, ASH2L, ASPH, ASXL2, ATG13, ATG14, ATP2B4, ATP5MF-PTCD1, ATP6V1A, ATP6V1B2, ATXN1L, AZIN1, BACH2, BAG4, BAIAP2, BCL11A, BCL11B, BCL7A, BCLAF3, BDNF, BET1, BLCAP, BMF, BMPR1B, BOLL, BPNT1, BSCL2, BSN, BTAF1, C1RL, C2CD5, C2orf68, C2orf69, C3orf70, C9orf152, CAAP1, CACNA2D4, CAGE1, CALM1, CALM2, CALN1, CAP1, CAPRIN1, CASK, CASKIN2, CAVIN2, CBL, CCDC149, CCNC, CCND1, CCND2, CCSAP, CD2AP, CDC42SE1, CDK14, CDK6, CDK9, CDON, CEBPZ, CELSR3, CEP44, CERS2, CERT1, CHAMP1, CHM, CHST11, CITED2, CLCN3, CLTC, CNN3, COG3, COIL, COL19A1, COL4A3, COMMD2, CORIN, CORO1B, CORO1C, COX18, CPA4, CPEB1, CPED1, CPLX2, CPSF7, CRAMP1, CREB5, CREBL2, CREM, CRIM1, CTBP2, CTNND2, CTTNBP2NL, CXCL11, CYB5B, DAAM1, DAP, DCAF12L1, DCLK1, DCP2, DDX17, DDX3X, DDX5, DENND11, DGKE, DGKG, DGKZ, DHX15, DICER1, DIP2A, DIPK1A, DKK1, DLC1, DLG1, DLG2, DLG4, DMPK, DNAJC5, DNAL1, E2F5, EAF1, EDN1, EEF2K, EEIG1, EFNB2, EHMT2, EIF1AD, EIF1AX, EIF4E, EIF4E3, ELMO1, ELOF1, EML3, EML4, ENTPD7, EP400, EPB41L1, EPB41L4B, ERC1, ETS1, EYA3, EYA4, FAF2, FAM107B, FAM168B, FAM91A1, FBXL14, FBXL20, FBXO22, FBXO33, FBXW7, FERRY3, FGD4, FKTN, FN1, FNBP1L, FNDC3A, FNDC3B, FOSB, FOXP1, FRAS1, FRS2, FUBP1, FUBP3, FYB1, FZD4, FZD7, G2E3, G3BP2, G6PD, GABBR2, GADL1, GAK, GALNT4, GAREM1, GAS2L1, GATAD2A, GCH1, GCLC, GDAP1L1, GDF6, GIT1, GJA1, GLCCI1, GLCE, GLIS2, GLYR1, GMFB, GNE, GNPDA2, GNPNAT1, GNPTAB, GOSR1, GPD2, GPR137C, GPR158, GPR6, GPR83, GPR85, GRK3, GSK3B, GTF2B, GXYLT1, H3-3B, HACD3, HACE1, HAND2, HCN1, HDAC4, HELZ2, HEYL, HIC2, HIGD1A, HIPK2, HIVEP2, HMBOX1, HMGCR, HMGN1, HNRNPA3, HNRNPK, HNRNPU, HOOK1, HOXB4, HOXC13, HP1BP3, HS3ST3B1, HSP90B1, HSPD1, HSPE1, HYCC1, IGF1, IGFBP5, IL6ST, INTS2, IP6K2, IPMK, IPO9, ISL2, ISY1-RAB43, JARID2, JCAD, JOSD1, JUND, KANK4, KAT6A, KCNA5, KCNIP3, KCNJ2, KCTD10, KCTD13, KDELR2, KDM5C, KDSR, KHSRP, KIAA0040, KIF2A, KIF3B, KLF13, KLF4, KLHL15, KLHL5, KMT2E, KRAS, KTN1, LARP4, LASP1, LCOR, LEF1, LETM1, LGI2, LIFR, LIN7C, LMBR1, LRAT, LRCH1, LRRC8A, LSMEM2, MAB21L1, MAF, MAGI2, MAL2, MAN1C1, MAP1A, MAP3K1, MAP4K2, MAP4K3, MAPK1, MAPK3, MAPKBP1, MARCKS, MATR3, MBLAC2, MCHR1, MCTP1, MECOM, MED1, MEIS1, MEOX2, MET, METTL21A, MEX3C, MGAT4A, MICOS10, MIER1, MIMS2, MINDY2, MINK1, MIPOL1, MMD, MMD2, MMP8, MNT, MOB3C, MOG, MON2, MPP7, MPZ, MPZL1, MR1, MRAS, MRPL52, MRTFA, MRTFB, MSANTD2, MTMR12, MTPN, MTSS1, MTX1, MXD1, MXD4, MYEF2, MYLK, MYO15A, MYO6, MYOCD, NAALADL2, NAB1, NADK, NALF1, NALF2, NAMPT, NANP, NAP1L5, NAV3, NBEA, NCBP1, NCK2, NCOA1, NCOA3, NDFIP2, NDRG3, NDST1, NECAB1, NEDD4L, NELFCD, NET1, NETO1, NEXMIF, NFAT5, NFATC3, NGFR, NINJ1, NKAPD1, NMT2, NOL4L, NOTCH3, NPAS3, NR1H3, NR3C1, NR4A2, NR4A3, NRCAM, NRP1, NRP2, NSD1, NT5C2, NUCLEOLIN, NUP50, NXT2, OLFML2A, ORAI3, OSBP, OSBPL7, OSBPL8, OTUD1, OTUD5, OTX2, PABPC4L, PAFAH1B1, PALS1, PAPOLG, PARM1, PARVA, PAX3, PAX6, PAX7, PAX8, PCDH17, PDCD10, PDCD4, PDE7A, PDGFA, PDIK1L, PDRG1, PEA15, PEAK1, PEX2, PEX26, PFKFB2, PFKFB3, PFN2, PGAM1, PGD, PGM2, PHAX, PHC2, PHF6, PHIP, PHKG2, PHLDA1, PHLPP2, PIAS3, PICALM, PIK3C2A, PIK3C2B, PIK3R3, PIM1, PIP4P1, PIRT, PKD2, PLAG1, PLCG1, PLEKHA7, PLEKHM1, PLEKHO2, PLPPR4, PLXNA4, PNP, POC1B-GALNT4, POGK, POLA1, POLDIP3, POU2F3, PPIB, PPP1R36, PPP1R3B, PPP2R5A, PPP4R3B, PRADC1, PRDM16, PREX1, PRKCE, PRRC1, PTBP1, PTCD1, PTGR3, PTMA, PTPN1, PTPN14, PTPRD, PTPRG, PTPRK, PTPRS, PWWP3B, PXYLP1, PYGO2, QKI, RAB3B, RAB43, RAB5A, RAB8A, RAI1, RALGAPA1, RALGAPB, RAP1A, RAP1B, RAPGEF2, RARB, RASA1, RBBP4, RCAN2, RERE, RETREG2, RFLNB, RIC3, RICTOR, RIMOC1, RIMS4, RIT2, RMDN2, RNF111, RNF138, RNF141, RNF145, RNF157, RNF213, RNF38, RNF40, RNF44, RNGTT, ROGDI, RORA, RRAGD, RRBP1, RSBN1, RSBN1L, RSPO3, RTN3, RUNDC3B, RUNX1, RYBP, SACK1A, SAFB2, SAMD8, SCAF11, SCAI, SCD, SDCBP, SEC22B, SEC22C, SEC23B, SEC61A1, SEC62, SEC63, SELENOT, SEMA6D, SERP1, SETBP1, SF3B3, SFPQ, SFRP1, SGIP1, SH3BGRL3, SH3GL1, SH3PXD2B, SH3TC2, SKIDA1, SLC10A7, SLC15A2, SLC16A3, SLC16A6, SLC22A15, SLC23A2, SLC24A4, SLC25A1, SLC25A22, SLC25A25, SLC25A30, SLC25A36, SLC29A3, SLC2A13, SLC31A1, SLC35B4, SLC35F1, SLC38A2, SLC38A3, SLC39A10, SLC39A9, SLC44A1, SLC44A2, SLC5A3, SLC6A13, SLC6A15, SLC71A1, SLC7A11, SLC7A14, SLC7A2, SLC7A6, SLC8A1, SLC8A2, SMAD2, SMAD4, SMAP1, SMARCA4, SMARCB1, SMARCC1, SMG1, SMG7, SMIM14, SMYD4, SNAI2, SNAP25, SNED1, SNX13, SNX2, SOD1, SOWAHC, SOX6, SOX9, SP1, SP2, SPATS2L, SPEG, SPHK2, SPRED1, SPTBN1, SPTLC3, SRGAP2, SRI, SRRM4, SRSF1, SRSF3, SRSF9, SRXN1, SS18, STAG2, STARD7, STC2, STK35, STK39, STUM, STX12, STX6, SULF1, SYN3, SYNCRIP, SYNRG, SYT1, SYT13, SYT2, TAB3, TACR1, TAGLN2, TAL1, TAOK1, TAOK3, TBC1D15, TBC1D5, TBP, TBX3, TCF20, TECPR2, TENT5C, TEX2, TFE3, TGFBR3, TGIF2, THAP12, THBS1, THRB, TIGD6, TIMP3, TLK2, TMCC1, TMED5, TMEM135, TMEM178A, TMEM243, TMEM259, TMSB4X, TMT1A, TMX1, TNKS2, TNPO1, TNPO2, TNRC6B, TNS3, TOMM70, TPM3, TPM4, TPPP, TRA2B, TRANK1, TRAPPC14, TRAPPC3, TRHDE, TRIM2, TRPS1, TSPAN4, TSPAN9, TSPOAP1, TSPYL4, TTC3, TTC7B, TTPAL, TWF1, TXLNG, UBE2H, UBE2QL1, UBE2R2, UBE4A, UBN1, UBN2, UBR5, UHMK1, UNC119B, UNC50, USP33, UST, UTRN, VAMP2, VAMP4, VAPA, VAT1, VEGFA, VEZF1, VGLL4, VPS45, VPS53, WASF2, WASL, WBP1L, WBP2, WDR1, WDR48, WIPF2, WIPI2, WIZ, WNK3, XPO6, YES1, YPEL2, YWHAZ, ZBTB21, ZBTB4, ZBTB41, ZBTB6, ZBTB7B, ZBTB8A, ZC2HC1C, ZC3H7B, ZC3HAV1, ZFHX4, ZFP36L1, ZFP36L2, ZFP91, ZMAT3, ZMYND11, ZNF146, ZNF148, ZNF217, ZNF236, ZNF24, ZNF26, ZNF280C, ZNF280D, ZNF516, ZNF580, ZNF652, ZNF827, ZXDB, ZZZ3

Column: 12862_2014_196_MOESM4_ESM.xlsx-Table_S1-Unnamed_6; 12862_2014_196_MOESM4_ESM.xlsx-Table_S1-Unnamed_8
Genes (645): AAK1, ABCC1, ABCD2, ABCG4, ABL2, ACAT2, ACTR1A, ADAMTS19, ADAMTS5, ADARB2, ADCY5, ADCY6, ADCYAP1, ADPRS, AFAP1, AFTPH, AGK, AGO1, AGRP, AIF1L, AK2, AKAP9, ALDH5A1, ALPK3, ANK2, ANKRD12, ANKRD28, ANKRD44, ANKRD46, ANKRD52, AP1AR, AP1B1, AP2M1, APPL2, AQP1, ARFIP2, ARHGAP12, ARHGAP24, ARHGAP39, ARHGDIA, ARL3, ARPC5, ARRB1, ARSJ, ARX, ASB1, ASH1L, ATG14, ATOX1, ATP2A2, ATP6AP2, ATP7B, ATRX, B3GALNT1, B3GNT9, BAG4, BAZ2A, BCL11A, BCL2L1, BCL2L2, BCORL1, BHLHE41, BICC1, BNIP3L, BSDC1, BTBD3, BTBD9, C11orf24, C11orf58, C1QL1, C1orf216, C2orf69, CACNA1B, CACNA2D4, CACUL1, CALM1, CAMKK2, CAP1, CAPN15, CAPN5, CASC3, CASK, CAV2, CCDC117, CCN2, CD47, CDCA8, CDIP1, CDK13, CDK5R1, CELF1, CELF4, CELF6, CEP85L, CERS2, CETN3, CHD2, CILK1, CKAP4, CLCN6, CLTA, CMPK1, CMTM6, CNN2, CNNM2, CNNM4, CNOT1, CNP, COL1A1, COL5A3, CORO1C, CPLX2, CPNE3, CREB5, CRK, CRTAM, CSNK1G1, CSNK1G3, CSRNP1, CTBP2, CTXN2, CUL4B, CUX1, CUX2, CYLD, CYRIA, DAAM2, DAPK2, DBNL, DCLRE1A, DCP1A, DCUN1D4, DDX3X, DELE1, DENND11, DESI1, DLG2, DLGAP3, DMXL1, DNAAF9, DNAJB1, DNAJC3, DOLPP1, DOT1L, DSTYK, DUSP5, DUSP7, DYNC1LI2, E2F7, EDEM1, EEF1A1, EEF1AKMT3, EEIG2, EGFR, EIF4A1, EIF4B, ELAVL1, ELF2, ELF3, ELFN1, ELMO1, EMP2, ENC1, ENPEP, EPB41, EPHA7, EPHB4, EPOP, EPS15, ESYT1, ESYT2, ETF1, EXD2, EYA1, EYA4, FAF2, FAIM, FAM117B, FAM13A, FAM193B, FAM199X, FAM43B, FARP1, FBN1, FBN2, FBXL19, FBXL2, FBXW11, FGF1, FGFR1, FHIP2A, FLT1, FLVCR1, FOXC1, FOXG1, FOXK2, FOXL2, FOXN3, FOXP1, FOXP2, FOXP4, FOXQ1, FSCN1, FTL, FURIN, GABARAPL1, GABBR2, GABPB2, GALNT1, GALNT16, GARNL3, GAS2, GCH1, GCLC, GDF11, GDI1, GDI2, GDNF, GID8, GIGYF1, GLRA2, GLS, GNB4, GOLM2, GON4L, GPM6A, GPR173, GRM5, GRM7, GXYLT1, GZF1, HAPLN1, HAUS2, HIC2, HIVEP2, HLF, HLTF, HMGXB3, HOXA9, HOXD1, HS2ST1, HS3ST5, HSPA13, HYOU1, ID4, IDH1, IFIT2, IGF1R, ILDR2, INSR, IQSEC1, ITPRIPL2, JAZF1, JDP2, JUP, KCNA1, KCNA6, KCNJ12, KCNK4, KCNMA1, KCTD15, KCTD2, KCTD20, KDM7A, KIAA0232, KIAA1549, KIF21A, KIF3C, KLHDC10, KLHL42, KLHL9, KMT2C, KPNA4, KPNA6, LAMB3, LANCL2, LARP1, LARP6, LASP1, LCORL, LDLRAP1, LDOC1, LEPROTL1, LETMD1, LGALS8, LHFPL6, LHX5, LIN28B, LIN7C, LOXL4, LPGAT1, LPIN2, LRRC2, LRRC7, LRRFIP1, LTBP1, LUZP1, LZTS2, MAEA, MAFG, MAML1, MAML3, MAN1A2, MAP3K2, MAP3K3, MARF1, MCL1, MECOM, MED12L, MEIS1, MEIS2, MID2, MIER3, MIGA1, MINAR1, MLLT3, MLXIP, MMP14, MMP15, MRC2, MRFAP1, MRGBP, MRTFB, MSN, MTCL2, MTMR4, MTPN, MTX3, MYH9, MYO9B, MYRF, NAA40, NAGS, NCAM2, NCAN, NCKAP5L, NDRG1, NEBL, NELFA, NFAT5, NFIA, NFIB, NFYA, NHSL3, NIPA1, NIPA2, NKD1, NLE1, NLGN2, NMT1, NR2C2, NRIP3, NUP153, NUP160, NUS1, NWD2, ORAI2, ORC4, OTUD7B, PAN3, PARD6G, PAX7, PCGF2, PDE10A, PDE7A, PDE8A, PDE8B, PDIK1L, PDK3, PEAK1, PEX5L, PFAS, PFKFB3, PFN2, PGAP1, PHIP, PHTF2, PIK3C2A, PIKFYVE, PIP4K2B, PITPNB, PITPNM2, PITPNM3, PKHD1, PKNOX1, PLEKHA8, PLXNA2, PML, POU2F1, POU2F2, POU4F1, PPFIA2, PPFIA3, PPIP5K1, PPM1H, PPP1R9B, PPP2CA, PPP2CB, PPP2R2D, PPP2R5D, PPP2R5E, PPP6R3, PRDM1, PRDM16, PRELID3B, PREX1, PRKAB1, PRRT2, PSD3, PTBP1, PTBP2, PTBP3, PTH1R, PTPA, PTPRD, PTPRK, PTPRO, PTPRT, PTPRZ1, PURB, PWWP2B, QKI, RAB27B, RAB34, RAB5C, RALGAPB, RAP2C, RAPH1, RARB, RAVER1, RB1CC1, RBM23, RBMS1, RBMX, RBMXL1, RBMXL2, RBPJ, RCE1, RCL1, RFC1, RFFL, RGS3, RIC1, RICTOR, RIMS1, RRP15, RTN4RL1, RUNX1T1, SACM1L, SCN2B, SCOC, SEC61B, SENP1, SEPHS2, SESN1, SETD6, SF3B4, SFMBT2, SFT2D3, SFXN2, SFXN5, SGCD, SGK1, SGMS2, SGPP1, SGSM1, SGTB, SH3GL2, SH3PXD2B, SHISA5, SIGLEC1, SIMC1, SIRT1, SIX5, SLC12A9, SLC16A6, SLC25A36, SLC25A39, SLC27A4, SLC30A3, SLC30A7, SLC33A1, SLC39A1, SLC41A1, SLC4A1, SLC4A8, SLC50A1, SLC68A1, SLC6A1, SLC6A6, SLC7A2, SLC7A8, SLC8A2, SMARCD1, SMIM14, SMPD3, SMPD4, SNRK, SNX1, SNX15, SNX30, SOBP, SORBS3, SOX4, SP1, SP3, SPOPL, SPRN, SPRY4, SPRYD4, SPTBN1, SPTLC2, SPTSSA, SPTY2D1, SRGAP3, SRPK1, STARD13, STIMATE, STK4, STOM, STX5, STXBP6, SUMO1, SUPT16H, SV2A, SVOP, SYAP1, SYNPO2L, SYNRG, SYT1, SYT2, SYT9, TAFA5, TAGLN2, TAOK1, TBL1X, TBPL1, TCF7, TEAD1, TENM1, TENT4B, TENT5A, TENT5C, TET3, TFAP2D, TFE3, TFG, TGFB2, TGFBR1, TGOLN2, THNSL1, THRAP3, THUMPD3, TIMM17A, TK2, TLCD3A, TM9SF3, TMEM121B, TMEM123, TMEM128, TMEM167A, TMEM170B, TMEM200B, TMEM33, TMEM87B, TMOD3, TNFRSF10B, TNFRSF10D, TNRC6B, TOB2, TPD52, TPM3, TPM4, TRAF3, TRAM2, TRHDE, TRIM55, TRIM56, TRIQK, TSPAN18, TTPAL, TTYH3, TUBB1, TULP4, TXLNA, TXNDC5, UBA2, UBE2Q1, UBE2Z, UBFD1, UBIAD1, UBXN7, UCK2, UNC13A, UNC5C, UNC80, UNK, UNKL, USH1G, USP32, USP6, VAMP2, VAMP3, VAPB, VAT1, VIRMA, VKORC1, VPS54, WASF2, WDTC1, WIPF2, WIPI2, WNT4, WTAP, XIRP1, XPO1, XPO4, XYLT1, YES1, YPEL2, ZBTB10, ZBTB35, ZBTB38, ZBTB4, ZBTB7B, ZC3H11A, ZC3H14, ZC3H7A, ZC3HAV1, ZHX1, ZHX3, ZIC3, ZNF217, ZNF280C, ZNF322, ZNF354A, ZNF362, ZNF385A, ZNF395, ZNF436, ZNF48, ZNF664, ZNF710, ZNF740, ZNRF3

Column: 12862_2014_196_MOESM4_ESM.xlsx-Table_S1-Unnamed_10
Genes (673): AAK1, AAR2, ABHD2, ABI2, ABLIM3, ACAP3, ACLY, ACOX1, ADGRL1, ADORA2A, AFMID, AGAP2, AGO1, AHCYL1, AKAP12, AKAP13, AMER1, ANKRD40, ANKRD52, ANKRD6, AP1S3, APH1A, APOBEC2, ARHGAP10, ARHGAP26, ARHGAP31, ARHGEF12, ARHGEF3, ARID3B, ARIH2, ARL2, ARL8A, ARPC5L, ART1, ARVCF, ASB16, ASXL1, ASXL2, ATG14, ATP2A2, ATP2A3, ATP2B4, ATP2C1, ATP8A1, ATP8B2, ATRX, BACE1, BAHD1, BAZ2A, BCAP29, BCDIN3D, BCL11A, BCL11B, BCL2L11, BCL2L2, BCL9L, BMF, BMP2, BMP8A, BMP8B, BNC2, BNIP5, BRPF3, BTAF1, C10orf90, C3orf18, C5orf63, C9orf78, CACNA1I, CACNB1, CADM1, CALN1, CALU, CAMK2D, CAMSAP3, CAMTA1, CAPN5, CAPRIN1, CARNS1, CBFA2T2, CBL, CBX5, CCDC149, CCDC190, CCN4, CCNT2, CD109, CD163, CD247, CD276, CD320, CD47, CDC42SE1, CDCA7L, CDH11, CDK3, CDK6, CDKN1C, CDS2, CELF1, CEP170B, CHAC1, CHD2, CHD3, CHMP6, CHPF, CHRD, CHRM1, CHST3, CHURC1, CIPC, CLASP1, CLDN2, CLDN6, CLEC2L, CNOT2, COLQ, COP1, CPA4, CPD, CPEB1, CPEB4, CPSF4, CRACR2B, CREB1, CREBL2, CREBZF, CRKL, CRY2, CSF1, CTBP1, CTDSP2, CTF1, CTNNB1, CTNNBIP1, CTSB, CYBRD1, DAGLA, DBNDD2, DCAF1, DCAF10, DCAF5, DCLK1, DEK, DESI1, DGKZ, DHRS4, DHRS4L2, DIAPH1, DIO3, DISP2, DLGAP2, DLL1, DMWD, DMXL2, DOCK5, DOCK8, DOCK9, DOLPP1, DPYSL5, DRP2, DUSP15, DUSP8, E2F2, EDF1, EEIG1, EFCC1, EFHD1, EGFLAM, EHD2, ELAPOR2, EML3, EPG5, ERC1, ERCC6L2, ERLIN2, ERRFI1, ESRRA, ESRRG, EXOC3L2, EXOC5, EZH1, F8, FAM110D, FAM133B, FAM135B, FAM20B, FAM53C, FAT4, FBLN5, FBXO32, FBXO44, FGD6, FGF14, FGFR1, FIGN, FIGNL2, FKBP5, FMNL3, FNDC5, FOSB, FOXO4, FOXP2, GALNT18, GALNT7, GANC, GATAD2B, GCC2, GDNF, GFI1B, GFRA1, GIGYF2, GLG1, GNAI2, GOLPH3L, GOSR2, GPD1, GPN1, GPR161, GPR162, GPR6, GPR85, GRAMD2B, GRB10, GRIN1, GRK2, GRK3, GSK3B, HAPSTR1, HDGF, HDGFL1, HDLBP, HIF1AN, HMG20A, HMGA1, HMGN3, HNRNPA3, HNRNPU, HNRNPUL2, HPSE2, HS2ST1, HSD17B8, HSPA12A, HTR2C, IGDCC3, IGSF9B, IHH, IL17RD, INCENP, ING4, INKA2, INTS2, IP6K2, IPO11, IPO9, IQSEC2, IRS1, IRS2, ISY1-RAB43, ITCH, ITGB8, JAKMIP2, JDP2, JPH2, KANSL3, KCNC2, KCNH8, KCNJ10, KCNJ13, KCNJ14, KCNK3, KIAA0930, KIAA1671, KIF1B, KIF21B, KIF7, KIFC3, KLC2, KLHDC10, KLHDC3, KLK10, KMT5A, KPNA1, KPNA3, KPNA4, KREMEN1, KRTAP10-4, KRTAP2-1, KRTAP4-4, KSR2, KYAT3, LARP1, LDOC1, LEPROTL1, LHX6, LIMK2, LINGO4, LIPG, LMOD1, LPGAT1, LRATD1, LRATD2, LRP1B, LRP2, LRP8, LRRC10, LRRC38, LRRC59, LRRC8C, LSM12, LTF, LURAP1, LUZP1, LY6E, LZTS1, MAP2, MAP4, MAP6D1, MAPK1IP1L, MAPRE1, MARCHF6, MARK2, MAST4, MB21D2, MCAT, MDGA1, MEAF6, MECOM, MED19, MEF2C, MFN2, MFSD6, MICU1, MINK1, MIPOL1, MITF, MLLT10, MMP24, MOBP, MSRB1, MTFR1, MTHFR, MTM1, MTMR3, MTPN, MYO18A, MYPN, NAA15, NAA50, NBL1, NBR1, NCKAP5L, NCKIPSD, NDC1, NDOR1, NDRG3, NECTIN1, NECTIN2, NECTIN4, NEMP1, NEO1, NFATC3, NFATC4, NGFR, NHERF2, NHSL3, NIPSNAP1, NLE1, NLGN1, NMT1, NOMO1, NOMO2, NOMO3, NOS1, NOTCH2, NPTXR, NRARP, NRIP1, NSD1, NSUN4, NTN1, NUAK1, NUFIP2, NXPH3, OPRK1, P2RX6, PAFAH1B2, PAN2, PANK1, PAPPA, PARD6B, PARD6G, PARP16, PAX7, PAX8, PCDH1, PCDH7, PCGF3, PCLO, PDLIM2, PDRG1, PEG10, PELI3, PFKFB4, PGF, PHC2, PHF21A, PHF6, PHLDA3, PHLPP2, PIANP, PICK1, PIK3AP1, PIM1, PIP4K2B, PKD1, PLA2G3, PLAGL2, PLD2, PLEKHG3, PLEKHM1, PLPP3, PML, PNPLA6, POLR2F, POLR3A, POU2F1, POU4F1, POU4F2, PPARGC1A, PPDPFL, PPIP5K1, PPM1A, PPME1, PPP1R12A, PPP1R3F, PPP2CB, PPP2R1A, PPP6C, PPTC7, PRDM16, PRICKLE2, PRKAR1A, PROSER1, PRR14L, PRR15L, PSIP1, PSMF1, PTCH2, PTER, PTGR3, PTGS2, PTPRD, PURB, QKI, RAB14, RAB15, RAB24, RAB34, RAB35, RAB43, RAB4B, RAB5B, RAB6A, RALGAPB, RAP2B, RAPGEF1, RAPGEFL1, RASSF5, RAVER1, RBM38, RBP3, RC3H1, RCSD1, REEP2, REPIN1, RETREG2, RFX7, RGMA, RHOBTB2, RIMBP2, RIMS3, RIMS4, RNF115, RNF44, RNF8, RPP25L, RPS6KA3, RRP7A, RTF1, RTL6, RTN2, RUBCN, RUNX1, RUNX1T1, SACK1A, SALL1, SAMD4A, SARM1, SCARB1, SCN1A, SCN2A, SCN3A, SCN5A, SCNM1, SDAD1, SEC24C, SEMA3D, SEMA5A, SEMA6A, SENP2, SEPSECS, SERINC5, SGCD, SHFL, SHISA6, SHOC2, SLA2, SLAIN2, SLC12A4, SLC12A9, SLC18B1, SLC23A2, SLC24A4, SLC25A25, SLC25A4, SLC30A8, SLC4A4, SLC6A6, SLC8A1, SLIT1, SMARCC1, SMG5, SMIM12, SMYD5, SNCA, SNTB2, SNX11, SNX30, SOCS7, SORCS1, SORL1, SOX12, SOX8, SPATS2L, SPCS2, SPIRE1, SPPL3, SPTBN2, SRD5A2, SRGAP3, SRPRB, SRRM4, SRSF1, STAG2, STAT2, STIMATE, STRN, STX6, STXBP4, SULF1, SUSD6, SV2B, SYNC, SYS1, SYT2, TAF15, TANC2, TAOK1, TATDN2, TAX1BP3, TBC1D10B, TBC1D24, TBL1XR1, TENT2, TET3, TFAP2C, TFDP2, TGIF2, TGOLN2, THAP3, THRAP3, TIMP2, TLE3, TLE4, TLK1, TMED9, TMEM135, TMEM150A, TMEM161B, TMEM225, TMEM229B, TMEM248, TMEM33, TMEM53, TMEM97, TMIE, TNFAIP3, TNFAIP8, TNFAIP8L2-SCNM1, TNK2, TNPO1, TOMM22, TPP1, TRA2B, TRAF3, TRAM2, TRARG1, TRIM44, TRIP10, TRPS1, TSPAN9, TTC7A, TUBA8, TWF1, TXLNA, TXLNG, TXNRD3, UBALD1, UBAP2L, UBE2B, UBE2H, UBE2O, UBE2R2, UBE4A, UBN2, UBOX5, UCP2, UGGT1, UGGT2, UHMK1, USB1, USP20, USP24, USP46, UTP25, VANGL2, VAPB, VASH1, VASN, VAV2, VPS53, VRK3, VSTM4, VTI1A, WDR33, WDR82, WDR83OS, WDR86, WDTC1, XYLT1, YAF2, YWHAZ, ZBTB20, ZBTB39, ZBTB41, ZBTB44, ZDHHC18, ZFAND3, ZFAND6, ZFHX3, ZIC1, ZNF212, ZNF217, ZNF395, ZNF445, ZNF512B, ZNF609, ZNF618, ZNF641, ZNF687, ZNF710, ZSWIM5

Column: 12862_2014_196_MOESM4_ESM.xlsx-Table_S1-Unnamed_12
Genes (56): ADCY1, AGO2, AP1AR, BAZ2A, BMPR2, CAMTA1, CEP85, CLDN11, CTDSPL, CYP26B1, DENND2B, DESI2, EPDR1, FGFR3, FZD5, FZD8, GRHL1, HES7, HOXA1, HS3ST2, HS3ST3B1, ICMT, IGF1R, INSM1, KBTBD8, KDM6B, LRRC8B, MBNL1, MTMR3, MTOR, NIPBL, NOX4, NXF1, PI15, PPFIA3, PPP1CB, PPP3CA, RAVER2, RMND5A, RRAGD, SETD1B, SLC44A1, SMARCA4, SMARCA5, SMARCD1, ST6GALNAC4, TAOK1, THAP2, TMEM135, TRIB1, TRIB2, TTC39A, ZBTB7A, ZNF197, ZNRF2, ZZEF1
